Paper: PMC9668709
Source: Rummagene, which extracts columns of genes from supplementary tables. Genes are given as human symbols even where the study used another organism, and not in the table's order.

Column: 12889_2022_14518_MOESM1_ESM.docx-2-; 12889_2022_14518_MOESM1_ESM.docx-3-
Caption: [33] and a registered protocol published in the Prospective Register of Systematic Reviews (PROSPERO; CRD420202**1**)  Additional file 1. Supplementary data
Genes (17): PSMD1, RPS13, RPS15, RPS16, RPS17, RPS18, RPS19, RPS20, RPS21, RPS23, RPS24, RPS25, RPS26, RPS27, RPS28, RPS29, RPS5

Column: 12889_2022_14518_MOESM1_ESM.docx-5-
Caption: [33] and a registered protocol published in the Prospective Register of Systematic Reviews (PROSPERO; CRD420202**1**)  Additional file 1. Supplementary data
Genes (19): FAU, HTR1E, PSMD1, RPS13, RPS15, RPS16, RPS17, RPS18, RPS19, RPS20, RPS21, RPS23, RPS24, RPS25, RPS26, RPS27, RPS28, RPS29, RPS5
